Paper: PMC8724171
Gene lists read by software from the paper's tables and supplementary files (Rummagene). Names were converted to human gene symbols, whatever the organism studied; row order is not kept.

Column: 109_2021_2152_MOESM1_ESM.docx-2-Gene_name
Caption: Demographic characteristics of the study participants are shown in Online Resource **1**  Supplementary file1 (DOCX 99840 KB)
Genes (9): THSD7A, PEPD, SRGAP3, ALAD, CAPZB, IFT56, MAGI2, RGS5, ABO
